Paper: PMC3256752
Gene lists read by software from the paper's tables and supplementary files (Rummagene). Names were converted to human gene symbols, whatever the organism studied; row order is not kept.

Column: bcj201139a.nxml--Genes
Caption: SRC as well as in cell growth and proliferation and apoptosis were also enriched (**Table 3**)  MPN-associated bio-functionsJAK2SOCS3SRCAKT3JAK3MTRPBX1PDE4CPTGS1IFI16UBE2CCLUELF3LAPTM4BPDLIM2ANGPT1BLZF1CD244HRPT2CTSBENPP2HNF4AHPGDIKBKBITGA2BMAPRENFIBSMARCA2TGM2DAPK1DNAJB9PTK2B
Genes (31): AKT3, ANGPT1, BLZF1, CD244, CDC73, CLU, CTSB, DAPK1, DNAJB9, ELF3, ENPP2, HNF4A, HPGD, IFI16, IKBKB, ITGA2B, JAK2, JAK3, LAPTM4B, MTR, NFIB, PBX1, PDE4C, PDLIM2, PTGS1, PTK2B, SMARCA2, SOCS3, SRC, TGM2, UBE2C
